Paper: PMC11116262 (part 2 of 2)
Source: Rummagene, which extracts columns of genes from supplementary tables. Genes are given as human symbols even where the study used another organism, and not in the table's order.

Column: 10875_2024_1726_MOESM7_ESM.xlsx-CVID_IEL_vs_Control-hgnc_symbol
Genes (2233): A4GALT, ABCA12, ABCA8, ABCA9, ABCC8, ABCG4, ABHD14B, ABHD2, ABR, ABRAXAS1, ACACA, ACACB, ACAD10, ACAD8, ACIN1, ACOT13, ACOX2, ACP1, ACSM5, ACTN1, ACTN4, ACTR10, ACVRL1, ACY3, ACYP1, ADAM19, ADAM28, ADAM33, ADAMTS19, ADAMTSL4, ADARB2, ADAT1, ADCY4, ADD1, ADD3, ADGRF3, ADH1C, ADH6, ADI1, ADORA1, ADSS1, ADTRP, AEBP1, AFF3, AFMID, AGBL4, AGFG2, AGMAT, AGPAT3, AGRN, AIF1, AIG1, AIRIM, AJM1, AK1, AKR1B15, AKR1E2, AKR7L, AKT1, AKTIP, ALAS1, ALDH9A1, ALOX12, ALOX15B, ALOX5AP, ALPI, ALPK3, ALPL, AMFR, AMHR2, AMOTL1, AMOTL2, AMZ1, ANAPC2, ANAPC5, ANGPTL8, ANKLE1, ANKLE2, ANKRD11, ANKRD33, ANKRD34B, ANKRD53, ANKRD60, ANP32A, ANXA5, ANXA6, AOC1, AP1B1, AP1S1, AP2B1, AP2M1, APEH, APOA1, APOC3, APOL1, APOL2, APOL4, APOLD1, AQP10, AQP7, AREG, ARFGAP3, ARHGAP27, ARHGAP28, ARHGAP35, ARHGAP8, ARHGEF2, ARID1B, ARL15, ARL17B, ARMC1, ARMC6, ARMC7, ARMC9, ARMH4, ARMS2, ARNT, ARNT2, ARRB2, ARRDC2, ARSA, ARTN, ASAH2, ASAP3, ASB2, ASB3, ASCL4, ASRGL1, ATE1, ATF1, ATF7, ATG4D, ATP13A1, ATP13A3, ATP1A1, ATP2A1, ATP2C1, ATP5PB, ATP6V0A1, ATP6V0A4, ATP6V1B2, ATP6V1C2, ATP6V1E2, ATP8B3, ATP8B4, ATRAID, AVL9, AXIN1, AXL, AZIN2, AZU1, B2M, B3GALT5, B3GNT4, B4GALNT4, BACE2, BAG4, BAG6, BANP, BATF2, BBC3, BBLN, BCAS2, BCAT2, BCL7B, BDH2, BEGAIN, BHMT, BIN3, BIRC2, BIRC5, BMERB1, BMP10, BMS1, BNC1, BPI, BPIFC, BPNT1, BRAT1, BRD8, BROX, BSND, BTBD17, BTBD3, BTNL9, C10orf53, C10orf88, C12orf43, C14orf93, C16orf54, C19orf53, C1QTNF12, C1QTNF6, C1orf159, C1orf198, C1orf210, C20orf96, C21orf58, C22orf31, C2CD3, C2orf72, C3orf22, C4BPB, C4orf50, C5orf46, C7orf57, C8orf58, C9, C9orf152, CA11, CA4, CA7, CABP2, CABP7, CACFD1, CACHD1, CACNA1H, CACNG8, CAD, CALM2, CAPN1, CAPN10, CAPN12, CAPNS1, CAPZB, CARHSP1, CARNMT1, CASP7, CASQ2, CATSPER4, CAV3, CBARP, CBFA2T2, CBY1, CCAR2, CCBE1, CCDC107, CCDC125, CCDC134, CCDC149, CCDC154, CCDC157, CCDC167, CCDC187, CCDC194, CCDC200, CCDC32, CCDC51, CCDC70, CCDC80, CCDC85C, CCER2, CCHCR1, CCL2, CCL25, CCL7, CCM2L, CCN3, CCN4, CCN6, CCNA1, CCNA2, CCND1, CCR1, CCR10, CCR2, CD160, CD47, CD52, CD59, CD69, CD80, CD81, CDC25B, CDC42BPG, CDC42EP1, CDC42EP5, CDC5L, CDCP2, CDH5, CDHR1, CDIN1, CDIPT, CDK11B, CDK8, CDKN3, CDS2, CEACAM20, CEACAM21, CEBPG, CELA2A, CELF2, CELF5, CENPM, CENPV, CEP131, CEP170B, CEP20, CEP63, CEP78, CERS2, CERS4, CES5A, CETP, CFAP157, CFAP276, CFAP58, CFAP68, CFDP1, CFL1, CFTR, CGAS, CHAF1A, CHD4, CHIA, CHID1, CHODL, CHRNA7, CHRNB1, CHST1, CHST3, CHTF18, CIB3, CIBAR2, CIC, CIDEB, CIMAP1C, CISD2, CKAP2L, CLCN2, CLDN14, CLDN16, CLDN19, CLDN20, CLEC2B, CLEC4C, CLIC1, CLMB, CLNK, CLPSL2, CLRN1, CLTCL1, CMKLR2, CMTM3, CMTM5, CMYA5, CNDP2, CNN3, CNPY1, CNTN1, COA1, COL19A1, COL22A1, COL4A1, COL9A1, COMMD2, COMMD3-BMI1, COMP, COMT, COPB1, COPE, COPZ2, COQ5, CORO1C, CORO2A, CORT, COX17, COX18, COX6A2, COX7B2, CP, CPA1, CPA3, CPLANE2, CPLX2, CPLX4, CPSF1, CPSF4L, CPT1B, CR2, CRADD, CREB3L3, CREB3L4, CREBL2, CREBZF, CREG1, CRKL, CRLF1, CRNN, CRTAC1, CRTAM, CRTC3, CRYAB, CRYBB1, CRYGC, CRYZ, CSE1L, CSF1, CSH1, CSH2, CSNK1G2, CST5, CST7, CST9, CSTL1, CTBP2, CTBS, CTLA4, CTNND2, CTSH, CTU1, CUL7, CX3CL1, CX3CR1, CXCL11, CXCR6, CYB5R3, CYB5R5, CYGB, CYP11B1, CYP1A1, CYP2C19, CYP2D7, CYP2W1, CYP51A1, CYP8B1, CYSTM1, DAB2IP, DAO, DAPP1, DBI, DBN1, DBNDD2, DCAF17, DCAF4L1, DCAKD, DCLK2, DCPH1, DDAH1, DDHD2, DDI2, DDIAS, DDX23, DDX39A, DEGS1, DENND2B, DENND3, DENND5A, DEPDC1, DGLUCY, DGUOK, DHFR, DHX40, DHX9, DIDO1, DIMT1, DLGAP2, DLK2, DLX4, DMKN, DMXL2, DNAH14, DNAJB1, DNAJB13, DNAJB2, DNAJB6, DNAJC14, DNAJC5, DNAJC6, DNASE1L2, DNASE2B, DNLZ, DNM3, DNMT3B, DOCK2, DOCK9, DOK2, DOK7, DONSON, DOP1B, DPAGT1, DPEP1, DPP7, DRC1, DRC5, DRG2, DSC1, DTD1, DTYMK, DUS1L, DUSP14, DUSP15, DYDC2, DYNAP, DYNLL1, DYRK1B, DYRK2, DYSF, DZIP3, E2F7, EBLN1, ECEL1, ECHDC3, ECT2, EDAR, EDN2, EDN3, EEF2KMT, EFCAB10, EFHD1, EGFL7, EGFL8, EGLN2, EIF2D, EIF4EBP1, EIF4G1, EIF5B, ELF1, ELFN2, ELL, ELN, ELOB, ELOVL6, ELP4, EMC2, EMC6, EMID1, ENPP4, ENTPD3, ENTPD6, EOGT, EPCIP, EPHA8, EPHX1, EPN1, EPN3, EPPK1, EPS15L1, ERCC2, ERH, ERICH3, ERLN, ERMAP, ERMARD, ERN1, ERN2, ERVH48-1, ESPN, ETF1, ETS2, ETV3, ETV4, ETV5, EVC2, EVL, EVPL, EXOC3L4, EXOSC4, EZR, F2, F2RL2, FAAH, FAAP100, FAAP20, FAAP24, FABP6, FABP7, FADD, FADS2, FAHD1, FAM151A, FAM163B, FAM167A, FAM178B, FAM180B, FAM186A, FAM20C, FAM227A, FAM240B, FAM24B, FAM25A, FAM43B, FAM47E, FAM50B, FAM90A1, FAM91A1, FANCD2OS, FASTK, FAT3, FBLN2, FBRSL1, FBXL18, FBXO33, FBXO6, FBXW10B, FCRL2, FCRLB, FDFT1, FEM1B, FER1L6, FES, FEZF1, FFAR1, FFAR2, FGD3, FGF17, FGF3, FGFR3, FGFR4, FGFRL1, FGG, FGL1, FIG4, FIRRM, FKBP9, FLNC, FLRT1, FMO1, FMO5, FN1, FN3KRP, FNTB, FOLH1, FOS, FOSB, FOXE3, FOXF1, FOXI1, FOXJ2, FOXK1, FOXN3, FOXO6, FOXP1, FPR1, FPR3, FRA10AC1, FRMD4A, FRMPD1, FRY, FSD2, FUS, FUT2, FUT5, FUT6, FYCO1, G6PC1, GABRB3, GALNT11, GALNT15, GAP43, GARIN1A, GARIN1B, GATA5, GATAD2A, GBA3, GBP1, GCFC2, GCLC, GCNT3, GCNT4, GCSAML, GDA, GDF10, GDF15, GDF9, GDI2, GEMIN4, GEMIN7, GET1, GFI1B, GFOD1, GFRA2, GGACT, GGPS1, GH2, GHR, GID8, GINS2, GIPC2, GJA8, GJA9, GJB3, GJC1, GKAP1, GLB1L2, GLI4, GLIPR1, GLRX3, GLT6D1, GLYATL1, GMEB2, GMIP, GNAL, GNAS, GNB3, GNG12, GNS, GP6, GPA33, GPC1, GPHA2, GPIHBP1, GPR157, GPR15LG, GPR160, GPR162, GPR32, GPR35, GPRC5A, GPRC5B, GPRIN1, GPSM3, GPT, GPT2, GPX1, GPX2, GPX4, GPX7, GRAMD4, GRB7, GRHPR, GRID2IP, GRINA, GRN, GRTP1, GSC2, GSDMD, GSG1L, GSR, GSS, GTF2H1, GTF2H2C, GTF2IRD1, GTPBP1, GUCA1A, GUCA1B, GUCY2C, GUSB, GYPC, GZMM, H1-3, H1-7, H2BC1, H2BC14, H2BC9, H4C3, HACD1, HAUS3, HAUS6, HBE1, HBS1L, HCRTR1, HDAC10, HDAC11, HDAC7, HDC, HDHD3, HELLS, HELZ2, HEXA, HEXB, HGD, HHAT, HHLA1, HIC1, HIGD1C, HINFP, HLA-A, HLA-DPA1, HLA-DQB2, HM13, HMCES, HMCN1, HMX1, HNRNPA2B1, HNRNPAB, HNRNPC, HNRNPF, HNRNPL, HOMER3, HOXC4, HPCA, HPCAL1, HPS4, HR, HRC, HRH3, HRK, HS6ST1, HSD17B1, HSD17B3, HSF2, HSF2BP, HSH2D, HSP90AA1, HSPA13, HSPA1A, HSPA4L, HSPA5, HSPBP1, HTN1, HTR3D, HTR3E, HYAL2, IARS1, IARS2, IBTK, ICAM1, ICAM2, ICAM4, ID1, IDNK, IDO2, IDUA, IFI16, IFI27, IFI27L1, IFI35, IFIT1B, IFIT5, IFNAR1, IFNG, IFNL2, IFNL4, IFNW1, IFRD1, IFTAP, IGFALS, IGHMBP2, IKBKB, IL10, IL16, IL17RD, IL17RE, IL1R2, IL1RN, IL21R, IL22RA1, IL40, IL4R, IMPG2, INF2, ING2, INHA, INHBC, INPP1, INPP5D, INPP5E, INS, INSC, IPO13, IQCE, IQCH, IQCN, IRAG2, IRAK2, IRF2BP1, IRF5, IRF6, ISOC1, IST1, ITGAE, ITGB2, ITGB4, ITLN1, ITPA, ITSN1, IYD, JADE2, JAKMIP1, JOSD1, JPH1, JPT1, JRK, KANK2, KANK3, KANK4, KAT5, KATNA1, KATNAL2, KCNAB2, KCNE3, KCNG2, KCNJ12, KCNJ16, KCNJ5, KCNK10, KCNK15, KCNN1, KCNN4, KCNT1, KCP, KCTD11, KCTD18, KCTD2, KCTD6, KDM2A, KDM7A, KEAP1, KHDC1, KIAA0040, KIAA0232, KIAA0513, KIAA0930, KIAA1217, KIAA1614, KIAA1671, KIF25, KIF3C, KIR2DS4, KIR3DL2, KISS1, KL, KLC3, KLF13, KLHDC7A, KLHDC7B, KLHL12, KLHL35, KLK11, KPNA2, KPNA4, KPNA6, KRABD2, KRCC1, KRT16, KRT2, KRT3, KRT38, KRT4, KRT7, KRTAP10-1, KRTAP10-11, KRTAP10-12, KRTAP10-6, KRTAP10-9, KRTAP12-4, KRTAP2-3, KRTAP2-4, KRTAP4-11, KRTAP5-1, KRTAP5-3, KRTAP5-9, KSR2, KXD1, LACTB, LALBA, LAMA3, LAMC2, LAMTOR4, LARS1, LAT2, LBP, LCE4A, LCN15, LCN9, LCP1, LDHAL6A, LDLRAD4, LEP, LEUTX, LGALS16, LGALS8, LGALS9C, LGALSL, LGR6, LHFPL2, LHPP, LIG1, LILRA2, LILRA4, LILRB1, LIME1, LIMS1, LIMS2, LIN28B, LIN52, LIPK, LMNTD1, LMO3, LOC102724971, LPCAT1, LPCAT3, LPIN3, LPL, LRCH1, LRCOL1, LRP2BP, LRP6, LRRC18, LRRC30, LRRC37A2, LRRC37B, LRRC38, LRRC3C, LRRC56, LRRC59, LRRC69, LRRC74A, LRRIQ4, LRTM1, LSM14B, LTBP3, LTK, LY6L, LY86, LYAR, LYPD6, LZTFL1, LZTR1, LZTS1, MAB21L4, MACF1, MACO1, MACROD1, MAK, MAN2B1, MAN2C1, MANEAL, MAP1A, MAP2K3, MAP2K4, MAP2K6, MAP3K5, MAP3K6, MAP3K7CL, MAP4K2, MAPK13, MAPK15, MAPK8, MAPKAPK2, MAPRE3, MAPT, MARF1, MARK2, MARK4, MARVELD1, MARVELD3, MATK, MBD3L2B, MBLAC1, MBOAT2, MBTD1, MC1R, MCHR1, MCM9, MCMBP, MCUB, MDFI, MDM4, ME2, ME3, MED1, MED17, MED26, MEDAG, MEIKIN, MEIOB, MESD, MESP1, METRN, METTL21C, METTL3, METTL5, MFRP, MGA, MGAM2, MGLL, MGST3, MIA3, MIB2, MICU3, MIDEAS, MIDN, MIF, MIGA2, MINDY1, MIS12, MKNK2, MLF2, MLLT1, MLX, MMAA, MMP2, MMP23B, MMP24OS, MMP9, MOB1B, MOB3A, MOG, MORC2, MORN1, MORN5, MPPED1, MREG, MRGPRD, MRGPRF, MRI1, MRM1, MROH2B, MROH7, MROH9, MRPL18, MRPL34, MRPL35, MRPL44, MRPL48, MRPL52, MRPS10, MRPS12, MRPS18B, MRPS21, MRPS24, MRPS26, MS4A10, MS4A12, MS4A8, MSRB1, MSX2, MT1F, MT1G, MT1M, MT2A, MT3, MTCH2, MTERF2, MTG1, MTIF3, MTMR10, MTMR3, MTNAP1, MTOR, MTSS2, MUC21, MUC5B, MUCL3, MVD, MVK, MXI1, MYBL1, MYBPH, MYH11, MYH14, MYL4, MYL5, MYL6, MYLK4, MYO1G, MYO7B, MYO9B, MYOCD, MYOM1, MYOM2, MYRFL, MZF1, NAA25, NADK2, NAIP, NANOGP8, NAPB, NAPG, NAPRT, NAV1, NBPF11, NBPF12, NBPF3, NBR1, NCCRP1, NCKAP1L, NCKAP5, NCOA1, NCOA4, NCS1, NDRG4, NDUFAF6, NDUFB1, NECAB2, NECAB3, NEDD9, NEIL2, NEIL3, NEK11, NEK5, NES, NET1, NFASC, NFE2L2, NFE2L3, NFIA, NFIB, NFKB2, NFKBIL1, NHERF4, NHP2, NHSL3, NICOL1, NIPA1, NKAIN4, NKD1, NKG7, NKPD1, NKX2-1, NLE1, NLRC3, NLRC4, NLRC5, NLRP2, NLRP5, NLRP7, NME2, NME3, NME4, NMRK2, NOD2, NOL10, NOMO1, NOP53, NOS1, NOS1AP, NOS2, NOXRED1, NPAS1, NPC1L1, NPEPL1, NPHP1, NPIPA3, NPPC, NR0B2, NR1D2, NR3C2, NRBP1, NRIP3, NRL, NRXN1, NSMCE4A, NSUN4, NSUN6, NT5DC3, NT5M, NTF4, NTM, NTN5, NTRK1, NUBP2, NUDCD3, NUP214, NVL, NXPE3, OAZ1, OBSCN, OCIAD2, OCLN, OCM2, ODAM, ODAPH, ODF1, ODF4, OGDH, OGG1, OGN, OLFML3, OOSP4A, OOSP4B, OPN4, OPRD1, OR10A2, OR10A6, OR10H5, OR12D2, OR13C3, OR13C5, OR13G1, OR1D5, OR1L8, OR1N2, OR2A14, OR2A5, OR2AJ1, OR2C3, OR2T12, OR2T4, OR2V2, OR2Z1, OR4D10, OR4E2, OR4L1, OR4S1, OR51E1, OR52B6, OR52E1, OR52E2, OR52R1, OR5AS1, OR5C1, OR5K1, OR6S1, OR6Y1, OR7A17, OR8B4, OR9Q2, ORC5, ORM1, ORMDL2, OSMR, OSTC, OTOA, OTOP1, OTOS, OTUB2, OTX1, OXT, P2RX1, P2RX4, P2RX5, P2RX6, P2RX7, P2RY11, P2RY2, P2RY6, P4HA2, P4HB, PABPC1L, PACRGL, PADI2, PADI3, PAK6, PANK2, PAPPA, PARP15, PARP16, PARS2, PAX4, PAX8, PBX1, PBX4, PCARE, PCBP2, PCDHA10, PCDHGA11, PCED1A, PCF11, PCGF5, PCGF6, PCK1, PCOLCE2, PCSK4, PCSK9, PDCD1, PDCD11, PDE2A, PDGFRA, PDIA2, PDIK1L, PDLIM2, PDLIM4, PDPR, PELI2, PELP1, PER3, PEX11G, PEX2, PFKFB4, PGAM5, PGAP2, PGAP3, PGC, PHACTR3, PHACTR4, PHC2, PHC3, PHF20L1, PHKG1, PHYH, PIAS4, PICK1, PIEZO1, PIF1, PIGN, PIGZ, PIK3CG, PIK3R1, PIK3R3, PIP5K1A, PIRT, PITHD1, PITPNA, PITRM1, PIWIL2, PKD1L1, PKD2L1, PKHD1, PKNOX1, PKP3, PLA2G1B, PLA2G2F, PLA2G3, PLA2G4B, PLA2G4C, PLAC9, PLCB2, PLCD1, PLCD3, PLCH2, PLD4, PLEKHB1, PLEKHF2, PLG, PLGRKT, PLIN2, PLIN4, PLLP, PLOD1, PLOD2, PLRG1, PLTP, PLXNA2, PM20D1, PMFBP1, PMPCA, PNMA2, POC1B-GALNT4, POFUT2, POLD2, POLD3, POLR1C, POLR2A, PON2, POP7, POU2AF1, PPCDC, PPDPF, PPFIBP1, PPFIBP2, PPIA, PPIH, PPM1N, PPOX, PPP1R14C, PPP1R15B, PRAMEF1, PRAMEF17, PRAP1, PRDM15, PRDM16, PRDM6, PRELID3B, PRG2, PRIM2, PRIMA1, PRKACG, PRKAG2, PRKCH, PRKCI, PRKCZ, PRKRIP1, PRLH, PROK1, PROK2, PRP4K, PRR19, PRR20G, PRR3, PRR5L, PRRX2, PRSS21, PRSS33, PRSS51, PRSS54, PRXL2A, PRXL2B, PSCA, PSEN1, PSEN2, PSMA7, PSMB5, PSMC5, PSMD3, PSMD4, PSMF1, PSMG2, PSORS1C2, PSPN, PSRC1, PSTPIP2, PTAFR, PTCD3, PTCH2, PTER, PTGIR, PTGR1, PTGR2, PTGR3, PTGS1, PTP4A3, PTPA, PTPN14, PTPN23, PTPN6, PTPRK, PTX4, PVALB, PVRIG, PWWP2B, PYCR3, PYGM, QPRT, RAB1A, RAB25, RAB33B, RAB3C, RAB3GAP2, RAB40B, RAB40C, RAB6A, RABGEF1, RABGGTB, RABL3, RACGAP1, RAD50, RAE1, RAET1G, RALGAPB, RANBP9, RAPGEF1, RAPGEFL1, RAPH1, RAPSN, RASA3, RASGEF1A, RASGEF1C, RASGRP4, RASSF8, RAVER2, RBBP8NL, RBCK1, RBFA, RBFOX1, RBM28, RBM38, RBM39, RBM4B, RBP2, RBP5, RBSN, RCBTB1, RCC1, RCL1, RCN2, RCOR2, RCOR3, RDH13, RDM1, REEP2, REG3A, RELA, REN, REPIN1, RESP18, RETSAT, REV3L, REX1BD, REXO1, RFNG, RFX1, RFXANK, RGPD8, RGS5, RHEB, RHOBTB2, RHOG, RHOJ, RHOQ, RHPN1, RIPK1, RIPK3, RIPPLY3, RMC1, RNASEH2C, RNF10, RNF111, RNF138, RNF145, RNF157, RNF166, RNF183, RNF43, RNPEPL1, ROGDI, ROS1, RP1, RP1L1, RPEL1, RPF2, RPL26, RPL27, RPN1, RPP25, RPS6, RPS6KB1, RPS8, RPUSD2, RRBP1, RRM2, RSPO1, RTCB, RUBCNL, RUNX3, S100A11, S100A13, SAA2, SAC3D1, SACK1G, SALL3, SAMD10, SAMD11, SAMD5, SAMD9L, SAPCD1, SARS2, SART1, SASH1, SAT2, SAXO4, SBK2, SBNO2, SCAI, SCAMP5, SCAPER, SCARF1, SCCPDH, SCD5, SCG5, SCGB1A1, SCGB2A2, SCGB2B2, SCGB3A2, SCIMP, SCO2, SCRN1, SCRN2, SCYGR6, SDK2, SEC11A, SEC14L3, SEC16A, SEC16B, SEC23A, SEC23B, SEC23IP, SEC24C, SEC61A2, SELENOS, SELENOT, SELENOW, SELPLG, SEMA3C, SEMA3E, SEMA4C, SEMA4D, SEMA5B, SERF2, SERINC2, SERP1, SERPINA1, SERPINA10, SERPINA11, SERPINA12, SERPINA4, SERPINA9, SERPINB6, SERPING1, SERTAD3, SERTM1, SESN2, SETD4, SETDB1, SEZ6, SF3A1, SFI1, SFR1, SGCD, SGF29, SGK2, SGK3, SGMS1, SH2B1, SH2D1B, SH2D4B, SH3D19, SH3GLB2, SH3RF2, SH3TC1, SHANK1, SHANK2, SHISA4, SHISA5, SHLD2, SIDT1, SIMC1, SIRPB1, SIRT1, SIRT2, SIT1, SKIL, SLAMF9, SLC11A2, SLC12A5, SLC13A3, SLC13A4, SLC15A4, SLC16A12, SLC16A3, SLC16A5, SLC16A8, SLC18A1, SLC18B1, SLC19A3, SLC1A5, SLC1A7, SLC22A11, SLC22A12, SLC22A14, SLC22A3, SLC24A4, SLC25A1, SLC25A13, SLC25A20, SLC25A26, SLC25A29, SLC25A39, SLC25A47, SLC26A8, SLC27A1, SLC28A2, SLC2A14, SLC2A4RG, SLC30A4, SLC35D1, SLC35D3, SLC35F2, SLC35F5, SLC35G1, SLC35G3, SLC35G6, SLC38A7, SLC39A11, SLC39A13, SLC39A3, SLC3A1, SLC41A3, SLC43A1, SLC44A4, SLC45A2, SLC46A3, SLC47A2, SLC49A3, SLC4A7, SLC4A8, SLC5A2, SLC60A1, SLC66A3, SLC68A1, SLC6A11, SLC6A17, SLC6A18, SLC6A19, SLC6A2, SLC75A1, SLC7A8, SLC7A9, SLC8A2, SLC9A8, SLC9D1, SLCO4A1, SLFN5, SLU7, SLURP2, SMARCA2, SMARCAD1, SMCO1, SMG1, SMIM13, SMIM2, SMIM21, SMIM31, SMIM45, SMOX, SMPD1, SMTN, SMUG1, SMYD3, SNF8, SNN, SNORC, SNPH, SNRPA1, SNX10, SNX16, SNX20, SORCS2, SOST, SP1, SP6, SPACA6, SPAG7, SPARCL1, SPATA18, SPATA2, SPATA31F3, SPATA33, SPATA45, SPATC1L, SPATS2L, SPDYE5, SPECC1, SPEM2, SPEN, SPG21, SPIB, SPINDOC, SPINK2, SPINK4, SPINK7, SPINK9, SPMAP1, SPMIP3, SPNS1, SPOCD1, SPP2, SPRED1, SPRR3, SPSB1, SPSB4, SRD5A3, SRSF5, SSH2, SSNA1, SSR3, SSU72L1, SSUH2, ST3GAL5, ST6GALNAC1, STAC2, STAC3, STARD10, STARD13, STARD7, STAU2, STEAP1, STING1, STK38L, STK40, STMN3, STMP1, STN1, STRADA, STRADB, STRBP, STX1A, STX2, STX4, STX6, STX8, SUCNR1, SUGCT, SULT4A1, SUMO3, SUZ12, SWI5, SYBU, SYCE3, SYNE2, SYNGR1, SYNJ2, SYNJ2BP, SYNPO2L, SYSRN, SYT11, SYT5, SYTL3, TAB1, TAB2, TAC3, TACO1, TAF11L2, TAF12, TAF3, TAF5, TAGLN2, TALDO1, TAMM41, TAP1, TARS2, TAS1R3, TAS2R4, TASOR, TBATA, TBC1D14, TBC1D2, TBC1D21, TBC1D22A, TBC1D24, TBC1D3H, TBCA, TBX1, TBXT, TC2N, TCERG1, TCIRG1, TCP11, TCTN1, TDG, TDP2, TDRD3, TEAD4, TEK, TELO2, TENM3, TEPSIN, TES, TESMIN, TEX10, TFAP4, TFDP1, TFEB, TFEC, TFF2, TFIP11, TFRC, TGFB2, TGFBRAP1, THAP4, THBS4, THEM4, THNSL2, THRB, THTPA, TIGD2, TIGD3, TIMP2, TINAGL1, TIPRL, TJP2, TLE3, TLK2, TLN1, TLN2, TLR2, TLR3, TLR4, TLR5, TM9SF1, TMC2, TMC6, TMC8, TMED10, TMED3, TMEM108, TMEM128, TMEM132C, TMEM139, TMEM141, TMEM174, TMEM200A, TMEM200C, TMEM214, TMEM217, TMEM222, TMEM236, TMEM238L, TMEM40, TMEM42, TMEM50A, TMEM51, TMEM64, TMEM70, TMEM71, TMEM86A, TMEM9, TMEM92, TMIE, TMOD1, TMPRSS11E, TMPRSS13, TMPRSS4, TMPRSS6, TMTC1, TNF, TNFRSF12A, TNFRSF17, TNFRSF18, TNFRSF4, TNFRSF8, TNFSF11, TNFSF12, TNIP1, TNNI2, TNRC6A, TNXB, TOMM40, TONSL, TOP1MT, TOP6BL, TOR1B, TOR4A, TP53I11, TP53INP1, TP53INP2, TPCN2, TPH1, TPM4, TPPP, TPRN, TPX2, TRAF1, TRAF7, TRAIP, TRAP1, TRAPPC6A, TREM2, TREML4, TRIM14, TRIM16, TRIM2, TRIM3, TRIM43B, TRIM51G, TRIM59, TRIM6, TRIM65, TRIM75, TRIOBP, TRMT1, TRMT10A, TRPA1, TRPM1, TRPT1, TRPV1, TSBP1, TSC22D1, TSGA10IP, TSHZ1, TSKS, TSLIG2, TSLIG3C, TSNARE1, TSPAN13, TSPAN8, TSTD3P, TTC12, TTC34, TTC38, TTC7A, TTC9B, TTI1, TTLL3, TTLL4, TTYH2, TUBA1C, TUBGCP3, TUBGCP6, TUSC1, TXNDC2, TXNRD1, TYW2, UBA3, UBA5, UBA52, UBASH3A, UBE2J1, UBE2K, UBE2L5, UBE2L6, UBE2Q2, UBE2QL1, UBE3C, UBP1, UBR1, UBTD1, UBXN8, UCHL1, UEVLD, UFD1, UGT2B7, UHRF1, UMODL1, UNC13D, UNC45A, UNC45B, UNC5CL, UPK2, UPP2, UQCC6, UQCRHL, UROS, USH1C, USP2, USP33, USP45, USP48, USP53, USP6, USP8, UTS2, UVRAG, UVSSA, VAC14, VAMP1, VAMP3, VAMP4, VAV3, VCL, VEGFA, VHL, VIL1, VMO1, VN1R4, VPS13D, VPS52, VPS72, VSIG10L2, VSIG8, VSIR, VWCE, VWF, WBP2NL, WBP4, WDFY1, WDR1, WDR17, WDR25, WDR35, WDR59, WDR81, WDR90, WFDC6, WFS1, WNT11, WNT16, WNT9A, WSCD2, WTAP, WWC1, WWC2, XAB2, XCR1, XKR7, XPNPEP1, XPO4, XPO7, XXYLT1, YJU2, YLPM1, ZBED5, ZBTB20, ZBTB21, ZBTB6, ZBTB7B, ZCCHC2, ZCCHC4, ZDBF2, ZDHHC13, ZDHHC17, ZDHHC19, ZER1, ZFP1, ZFP3, ZFP37, ZFP41, ZFP64, ZFPM1, ZFYVE19, ZG16B, ZKSCAN7, ZNF114, ZNF143, ZNF169, ZNF17, ZNF174, ZNF175, ZNF200, ZNF236, ZNF254, ZNF26, ZNF266, ZNF28, ZNF282, ZNF284, ZNF3, ZNF320, ZNF385C, ZNF398, ZNF415, ZNF423, ZNF426, ZNF428, ZNF43, ZNF436, ZNF445, ZNF480, ZNF487, ZNF488, ZNF497, ZNF525, ZNF555, ZNF579, ZNF584, ZNF592, ZNF608, ZNF610, ZNF615, ZNF623, ZNF626, ZNF628, ZNF665, ZNF683, ZNF74, ZNF778, ZNF786, ZNF79, ZNF805, ZNF814, ZNF83, ZNF837, ZNF839, ZNF841, ZNF853, ZNRF1, ZP3, ZSCAN1, ZSCAN2, ZSCAN5A, ZXDC

Column: 10875_2024_1726_MOESM8_ESM.xlsx-CVID_N_vs_Control-hgnc_symbol
Genes (25): ACOT7, ADRA2A, AGPAT3, APOD, ARVCF, C13orf46, CLPSL1, CMIP, CRHR1, DEFB136, ECHDC3, GCNT2, GPIHBP1, GPR146, IGFALS, IQSEC1, MEGF6, PPP2R2C, RARRES2, SLC19A1, SLC2A9, SLC39A4, SPPL2C, STH, WDR97

Column: 10875_2024_1726_MOESM8_ESM.xlsx-CVID_IEL_vs_Control-hgnc_symbol
Genes (96): ACOT7, ACTB, ADAMTS14, ADRA2A, ADSS1, ALPI, ALPL, ANPEP, ARRB2, BRSK2, C13orf46, C1QTNF6, CABLES1, CBARP, CBLN4, CCDC167, CD248, CFL1, CLN6, CRACR2A, CTBP2, CYP11B2, DEF8, DNASE1L2, ECHDC3, EDN2, ENPP7, EPCAM, EPS8L1, FAM50B, FRMD1, GAA, GP5, GP6, GPR137B, GRAMD4, GRB10, HERPUD1, HLA-F, HMGCS2, IGFALS, ITM2B, KCNH2, KRT15, KRT19, KRT71, KRTAP2-4, MEGF6, MMP23B, MYEOV, NCS1, NLRC5, PARVB, PAX8, PECAM1, PFN1, PHACTR3, PIEZO1, PPP2R2C, PROM2, PSAPL1, QPRT, RAB40B, RBM39, RGL4, RNF215, RPF2, RPS6, RXRA, SBNO2, SEPTIN9, SETDB1, SIGLEC15, SLC19A1, SLC27A4, SLC2A9, SLC6A19, SLC6A3, SNX18, SNX30, SPPL2C, SSTR3, STXBP6, TACR2, TC2N, TJAP1, TMEM204, TMSB10, TNIP2, TPRN, TST, VIL1, ZBTB20, ZFP37, ZNF276, ZNF665

Column: 10875_2024_1726_MOESM8_ESM.xlsx-Celiac_vs_Control-hgnc_symbol
Genes (545): A4GALT, AAAS, ABAT, ABCA5, ABCC5, ABCC6, ABCG1, ABR, ACADS, ACSS1, ACTRT2, ACVR1, ADAM9, ADAMTS13, ADAP1, ADCK5, ADCY5, ADGRA1, ADGRB2, ADPRHL1, ADRA1D, ADRA2A, ADRA2B, AFG2B, AGPAT3, AGRN, AGXT, AHNAK2, ALDOA, AMH, AMHR2, ANPEP, APOBEC1, APOD, AQP11, AQP7, ARHGAP27, ARHGAP45, ARHGAP9, ARHGEF17, ARL17B, ARRB2, ARRDC2, ARSA, ASPNAT, ASPSCR1, ATN1, ATP2B2, AVPR1B, B3GAT1, B3GNT3, B4GALNT4, BAG6, BARX2, BCR, BIK, BIN1, BNIP5, BRI3, BRSK2, C13orf46, C19orf53, C2CD4D, C4orf36, CABLES1, CACNA1B, CACNA1I, CACUL1, CALCB, CAMK2G, CANT1, CARHSP1, CARMIL3, CAVIN3, CBARP, CCDC102A, CCDC167, CCDC177, CCDC85C, CCDC88B, CCNYL1, CCRL2, CD248, CD93, CDH4, CDKN3, CELA3B, CEND1, CENPS-CORT, CEP131, CERK, CFAP99, CFL1, CIDEA, CILP2, CLDN15, CLDN4, CLIP2, CLN6, CNPY1, COMT, COQ8A, CPT1A, CRACD, CREB3L3, CRELD2, CRHR1, CRK, CROCC2, CRTC1, CTBP2, CYB5A, CYBC1, CYGB, CYP2D6, DEFB136, DGKZ, DHFR, DHX34, DIPK1B, DIRAS2, DIXDC1, DLGAP2, DMBT1, DNAH10, DNAJB12, DNAJC5, DNASE1L2, DNM2, DNMBP, DOK7, DPEP1, DPP9, DRD4, DUSP14, DUSP8, ECHDC3, EDN2, ENPP7, EPHB3, EPHX1, EPS8L1, ERFE, EXOC3L4, FAAP20, FADS2, FAM110A, FAM151A, FAM163B, FAM167A, FAM167B, FAM240C, FAM43B, FBXO6, FDX1, FGFR3, FLNB, FNDC11, FOCAD, FPR2, FRMD1, GAS7, GATA2, GATA6, GATAD2A, GCH1, GCK, GCOM1, GGT1, GK5, GLB1L2, GMEB2, GNA11, GNA12, GNAT1, GNB1L, GP5, GP6, GPA33, GPER1, GPHA2, GPR17, GPR75, GPRIN3, GRAMD1A, GRAMD1B, GRAMD4, GRHPR, GRIP2, GRK6, GSDMD, HCAR1, HDAC10, HDAC7, HDHD3, HEBP1, HES5, HKDC1, HLA-E, HMGCS2, HOGA1, HS1BP3, HSD17B2, HTR4, HYAL2, IFFO2, IFI27L1, IFI30, IGFALS, IGFN1, IGSF23, IGSF8, IL16, IL22RA1, INPP5D, INPP5E, IQCE, IQSEC1, IRF1, IRF7, ISLR2, ISM2, ITGAE, ITPKA, JAKMIP3, JDP2, JRK, KCNA3, KCNAB2, KCNH2, KCTD15, KHK, KIR2DS4, KLHL29, KLHL6, KNCN, KRT17, KRT2, KRT8, KRT83, KSR1, LAIR2, LAMA5, LAMB3, LAPTM5, LCN15, LCT, LENG9, LGALS4, LGR6, LHX8, LIMK1, LIMS1, LITAF, LITAFD, LMNTD1, LMTK1, LNX2, LRRC4, LYSMD4, MAB21L4, MAFK, MALL, MAMDC4, MAMSTR, MAN2B2, MAP3K13, MAPK11, MAPK12, MARCHF8, MARK2, MCF2L, MCTP2, MEAK7, MEGF6, MERTK, METRNL, MFNG, MFSD2A, MFSD6L, MN1, MOGAT2, MOV10L1, MTA2, MTIF3, MTRR, MUC6, MYH14, NACC2, NADSYN1, NANOS2, NATD1, NBEAL1, NBR1, NCLN, NCOR2, NCS1, NDRG1, NEIL1, NEK6, NHERF4, NKAIN4, NLRC5, NME4, NOP58, NPAS1, NPC1L1, NPDC1, NPEPL1, NPIPB5, NR0B2, NR1D1, NR1H4, NR2E3, NRARP, NTF3, NTSR1, NUDT18, NUP205, NUP210, OR14I1, OR6S1, OTULINL, P2RX4, PADI2, PAK4, PAPOLB, PARVB, PASK, PAX8, PBLD, PCBP3, PCDHGA2, PDLIM4, PDXDC1, PDXK, PECAM1, PEDS1, PEMT, PEX11G, PFKFB4, PGAP6, PGGHG, PHACTR3, PHGR1, PIEZO1, PIGR, PIK3CD, PIM3, PIP4K2A, PKLR, PKP1, PKP3, PLA2G10, PLA2G12B, PLA2G4F, PLCB3, PLCD3, PLEC, PLIN2, PMM1, POR, POU2AF1, PPARGC1B, PPFIA4, PPP2R2C, PPP6R1, PRKAG2, PRKAR2A, PRKCQ, PRKCZ, PROM2, PSMG3, PSMG4, PTGES, PTGR1, PTGR2, PTK6, PTPRE, PVALEF, PWWP2B, PXDN, PXN, QRFP, RAB11FIP1, RAB11FIP3, RAB35, RAB40B, RABAC1, RADIL, RAP1GAP, RASA3, RASSF2, RBBP8NL, RBFOX3, RBM39, RCN3, REC8, RELB, RER1, RETSAT, RGS11, RGS3, RHOF, RHPN1, RIN2, RNF166, RNF186, RNF215, RPF2, RPS15A, RPS16, RPS6KA1, RRP1, RTCB, RTP5, RXFP3, RXRA, S1PR4, SBNO2, SECTM1, SELENBP1, SEMA4B, SEMA4D, SEPTIN9, SH3BGRL3, SH3BP2, SH3GL1, SH3TC1, SHANK3, SIGLEC15, SIVA1, SLA, SLC12A4, SLC12A7, SLC19A1, SLC25A25, SLC27A4, SLC28A1, SLC2A6, SLC2A9, SLC37A4, SLC39A5, SLC49A3, SLC52A1, SLC6A18, SLC6A19, SLC6A3, SLCO2B1, SLURP1, SMAD3, SMIM47, SMOX, SMTN, SNN, SNORC, SNX18, SNX30, SORBS3, SP6, SPATA18, SPATA31E1, SPECC1, SPHK1, SPRING1, SPRY2, SPSB1, SQSTM1, SRCIN1, SRGN, SRL, SRP68, SSTR1, ST6GALNAC1, STAT1, STK24, SUN1, SUSD3, SYBU, SYDE2, SYNM, SYTL1, TAFA5, TAS1R3, TBC1D13, TBC1D14, TBC1D16, TC2N, TDP2, TEX29, TEX52, TFCP2L1, TFDP1, TGFB1I1, THOP1, TJP2, TMCC3, TMEM115, TMEM25, TMEM37, TMEM86B, TNFRSF10D, TOLLIP, TOR1B, TOR4A, TP73, TPRN, TRAF7, TRIM65, TRPC3, TRPM4, TRPV3, TST, TTLL10, TUBGCP3, TXNDC5, TXNIP, UAP1L1, UBE3C, UBR4, VDR, VMO1, WBP4, WDR18, WDR97, WIZ, WSCD2, YBEY, YDJC, YIPF2, ZC3H12D, ZFP37, ZFR, ZFTA, ZFYVE19, ZMIZ1, ZNF180, ZNF217, ZNF467, ZNF469, ZNF565, ZNF623, ZNF710, ZNF83, ZNF91

Column: 10875_2024_1726_MOESM10_ESM.xlsx-CVID_IEL_vs_Control-gene_name
Genes (5): CD8A, CD8B, EPHX1, GBP1, NKG7

Column: 10875_2024_1726_MOESM10_ESM.xlsx-Celiac_vs_Control-gene_name
Genes (15): ALDOB, ANXA13, CLDN4, EPHX1, GBP1, GUCA2B, IFI30, LAMB3, ME1, MIF, NOS2, NR0B2, RTN4, SORBS3, TM4SF4
